Paper: PMC11958823
Source: Rummagene, which extracts columns of genes from supplementary tables. Genes are given as human symbols even where the study used another organism, and not in the table's order.

Column: 41531_2025_914_MOESM1_ESM.pdf-1-Unnamed_0
Genes (12): TH GAD1 TPH1 SLC17A6 GABBR2 CALB1 GAD2 CHAT TPH2 KCNJ6 PAX2 SLC6A4

Column: 41531_2025_914_MOESM1_ESM.pdf-1-SOX1
Genes (14): TUBB ASCL1 HES6 CDH2 SLC39A7 NLGN1 DCX MAPT HES5 VIM NRXN1 NES PAX6 HES1

Column: 41531_2025_914_MOESM1_ESM.pdf-8-GeneSy_mbol
Genes (19): HGF TUBA1A AGTR1 GABRG3 RPS27A TUBB2A VEGFA KDR ACTB ANXA1 CDKN1A TH TUBB MAP2 TUBB2B PSMD5 TUBA1B ACTG1 GFAP

Column: 41531_2025_914_MOESM1_ESM.pdf-9-FGFR2
Genes (24): RPS24 HTR3A GNAS SLC2A1 RPL6 RPL13 DCN SMN2 SHH ADCY1 GRIA2 TFRC PRKCB RPL27A APOA1 GNG2 RPL18A TLR4 RPL38 TSPO RPL37A RPS7 RPS4X PRKCA

Column: 41531_2025_914_MOESM1_ESM.pdf-10-SLC12A1
Genes (23): TIMP1 CHAT DPP6 ROBO2 MYL6 MEIS2 LUM SST DSP RXRG SPON1 VIM CBX4 DNER FDPS DSG2 VEGFB P4HB ATP1A2 CD44 HES1 PTPRD SYT1

Column: 41531_2025_914_MOESM1_ESM.pdf-11-PGK1
Genes (25): ENO1 SPARC PSAP NKX6-1 FMO3 GAPDH PLCB1 DICER1 CHCHD2 GAD1 APOA4 APOC3 GNAS JUND ANXA2 KRT18 ROBO1 EPHA5 TCEAL7 SHOX2 ENO2 CXCR4 SULF1 LDHA FTL

Column: 41531_2025_914_MOESM1_ESM.pdf-12-ARF4
Genes (23): WNT7B CSRP1 UTS2 SLC17A6 SLC2A3 CD9 KRT8 NPY RBP1 KCND2 ZNF558 TFF3 FOXA1 FTH1 L1CAM POU3F1 CPLX1 PKM CD81 ANK3 DDIT4 RBFOX1 WNT4

Column: 41531_2025_914_MOESM1_ESM.pdf-13-LBX1
Genes (24): IGFBP2 PDK1 EPHA7 PAX5 PRKX NNAT TLX1 PPFIA2 ALCAM S100A10 NR2F2 EMP1 IRX2 SRP14 TIMP2 CDKN1C TGFB3 CHL1 PCDHB5 GATA2 KCNC3 FMOD TWIST1 MEIS1

Column: 41531_2025_914_MOESM1_ESM.pdf-14-OTP
Genes (26): CHGB EIF5A S100A6 ID3 EEF1A2 TPH2 TAGLN2 SOX14 EN1 GRK3 EFEMP1 SCG2 IFITM3 GPX3 ZIM2 SGIP1 AKAP12 ADM LHX3 CADM1 PEG10 IGFBP5 STMN1 CRYAB LHX4 TFPI2

Column: 41531_2025_914_MOESM1_ESM.pdf-15-WLS
Genes (25): MTF2 NALCN NKX6-2 TMSB10 SERF2 EMP3 IRF6 TAC3 SLC8A2 TMSB4X PGAP1 PLK2 BEX3 MYT1L TCIM HOXB4 CPE FDFT1 ZFP82 BEX5 PHPT1 CHRDL1 CCK SMS CRTAC1

Column: 41531_2025_914_MOESM1_ESM.pdf-16-FGF13
Genes (24): LSAMP PDE1C ZNF608 PCLO SEMA3A KITLG PCDHB2 MLXIPL SRGAP1 PHIP NNMT VSX2 TKTL1 PCDH7 ATF7IP NCS1 MECP2 ZNF37A ZNF638 TMEM47 ELAVL3 CELF4 NR2F1 IER5L

Column: 41531_2025_914_MOESM1_ESM.pdf-17-SEC61G
Genes (20): ELAVL2 CCNI SYT4 ADARB2 TCEAL2 N4BP2 MAGI3 CLSTN2 PCSK5 MAGED1 PMFBP1 AMY2A LEFTY2 RGS7 GPM6B SLC16A3 ESRRG PCDH17 NOVA1 VSNL1

Column: 41531_2025_914_MOESM1_ESM.pdf-18-SLITRK3
Genes (22): AMY1C CLVS2 HAP1 VASH2 TCEAL4 TPI1 PGM2L1 RFX4 PCDH9 OR2L13 UGT2B4 TBX2 KCNIP1 BEX2 DUSP9 PDZRN4 AMY1B EGLN3 AMY2B HMGCS1 PHF14 FHL1

Column: 41531_2025_914_MOESM1_ESM.pdf-19-USP11
Genes (25): HOXB9 CADM3 KLHL13 RNPC3 OTOF AMY1A SHANK1 PLTP PRDX4 LHX2 INPP5F TMEFF2 EBF1 BCL11A CTSF MAP1B BRS3 TBX20 ETV1 ADAM22 GOLIM4 CBLN1 ASCL1 FRAS1 TRDN

Column: 41531_2025_914_MOESM1_ESM.pdf-20-KHDRBS_3
Genes (22): FOXP1 SLC32A1 CNTN4 STXBP6 PAPPA GPD1 TCF4 SLC7A14 GPR149 UCHL1 PRRT1B SEMA3D CRYZ FSTL5 IGFBPL1 DRAXIN HK2 CHST9 ZNF619 DACH1 NLGN4Y EYS

Column: 41531_2025_914_MOESM1_ESM.pdf-21-GRID1
Genes (22): EVA1C ANKRD1 MAF SMOC1 TLN2 NRN1 ZNF506 POFUT4 ZNF736 GNAO1 SYT3 MKX CXXC5 PCDH10 STMN2 NBPF26 TBX18 RGPD1 NWD2 LYPD1 RTL9 PHOX2A

Column: 41531_2025_914_MOESM1_ESM.pdf-22-MYT1
Genes (21): GCNT2 BNIP3L NSDHL RIMBP2 TMOD1 NRSN1 CPXM2 BNIP3 CHD5 KLF9 PHOX2B NAP1L5 ANTXR1 PRSS12 KLHL1 FRMPD1 CPLX2 ZP3 LMX1B FEV CTNND2

Column: 41531_2025_914_MOESM1_ESM.pdf-23-HEPACA_M2
Genes (17): MAP10 ZNF572 SERP2 SYT13 LAMP5 PTPRT SMIM31 PLXDC2 TRIM58 DIRAS1 ZNF428 POU3F4 STC1 ADGRG5 STUM CBLN4 TMC3

Column: 41531_2025_914_MOESM1_ESM.pdf-24-FSTL4
Genes (16): CBLN2 ZXDA LMO4 AFF2 MYOM2 RTN1 POMZP3 ILDR2 AJAP1 POU6F2 TCEAL5 PCDHA5 R3HDML TUSC1 LYPD6 TMEM42

Column: 41531_2025_914_MOESM1_ESM.pdf-25-LDOC1
Genes (5): MAGEH1 EBF3 ZNF229 RALYL TENM1

Column: 41531_2025_914_MOESM1_ESM.pdf-28-Gene_symbol; 41531_2025_914_MOESM1_ESM.pdf-29-Gene_symbol
Genes (25): TMEM132B MAB21L1 DPP6 ENO1 TUBB2B TUBA1A ACTG1 EPHA5 MAB21L2 PAX5 SLC17A6 IGFBP2 TCEAL7 OTP GAD1 CBLN1 MORF4L2 PTPRD GRIA2 PEG10 ROBO2 ACTB EN1 FTL CHL1

Column: 41531_2025_914_MOESM1_ESM.pdf-33-Gene_symbol
Genes (12): NES GFAP MKI67 MAP2 S100B DCX SOX2 OLIG2 FOXA2 TH PAX6 CNP

Column: 41531_2025_914_MOESM1_ESM.pdf-34-Genes
Genes (12): TUBB HGF CTSF TUBB2B POU3F1 PSMD5 VASH2 ADCY1 STMN1 GFAP TH L1CAM
